Paper: PMC13749177
Gene lists read by software from the paper's tables and supplementary files (Rummagene). Names were converted to human gene symbols, whatever the organism studied; row order is not kept.

Column: Supplementaryfile1.docx-0-Gene
Genes (15): ACTA2, CASP1, CCNA2, CDH1, CXCL1, FN1, GAPDH, IL1B, ITGA2, ITGA6, LCN2, MKI67, NFKBIA, TOP2A, VIM

Column: Supplementaryfile1.docx-3-Supplementary_Table_5_Differentially_expressed_genes_across_parental_and_LCN2KO_cells_1
Genes (42): ACSL4, ACTA2, AXL, CD44, CDH1, CDH2, CLDN1, CXCL8, EPCAM, FN1, FTH1, FTL, GCLM, GPX4, HMOX1, IL1B, IL6, ITGA5, KEAP1, KRT18, KRT8, LCN2, NCOA4, NFE2L2, NFKBIA, NFKBIZ, NQO1, OCLN, RELA, SLC40A1, SLC7A11, SNAI1, SNAI2, SOD1, SOD2, STAT3, TFRC, TGFBR1, TGFBR2, VIM, ZEB1, ZEB2
